Paper: PMC13574970
Source: Rummagene, which extracts columns of genes from supplementary tables. Genes are given as human symbols even where the study used another organism, and not in the table's order.

Column: v1.xml-Table_2-Fit_index
Genes (5): RNF34, CFI, IFNG, CFD, NFIC
